Source: Rummagene, which extracts columns of genes from supplementary tables. Genes are given as human symbols even where the study used another organism, and not in the table's order.

Genes (14): AKT1, CD63, CD81, EGFR, FGFR1, FGFR2, FGFR3, FLT1, FLT4, GAPDH, KDR, PDGFRA, PDGFRB, TSG101
Column: 41419_2025_8100_MOESM3_ESM.xlsx-Sheet5-Table_S5_Primary_antibodies_used_in_this_study

Paper: PMC12559404
